Paper: PMC4546546
Source: Rummagene, which extracts columns of genes from supplementary tables. Genes are given as human symbols even where the study used another organism, and not in the table's order.

Column: ANA-78-487-s001.docx-0-Unnamed_7
Caption: Supplementary Information  Click here for additional data file
Genes (10): MS4A14 ABCA7 MS4A7 MS4A13 EPHA1 MS4A12 CD2AP CLU BIN1 CR1
